Gene lists read by software from the paper's tables and supplementary files (Rummagene). Names were converted to human gene symbols, whatever the organism studied; row order is not kept.

Genes (50): AKT1 AURKA BRAF CA9 CCNA2 CDK2 CDK6 EGFR EP300 ERBB2 ESR1 ESR2 F2 FGFR1 FLT4 GAPDH GCK GPD2 GPI GSK3B GSTM1 GSTP1 HK1 HK2 HSP90AA1 IL2 JAK2 KDR LDHA LDHB MET MMP9 NOS2 PARP1 PGAM1 PGAM2 PGK1 PGK2 PPARG PTGS2 PTK2 RAC1 RAF1 RET RRAD SRC STAT1 TERT TPI1 XIAP
Column: pone.0310530.s001.xlsx-Sheet1-Unnamed_1; pone.0310530.s001.xlsx-Sheet1-Unnamed_4

Paper: PMC11542786
